Paper: PMC8143869
Source: Rummagene, which extracts columns of genes from supplementary tables. Genes are given as human symbols even where the study used another organism, and not in the table's order.

Column: pjab-80-128.nxml--Gene
Caption: Each is autosomal recessive and caused by mutations in different genes involved in N-glycosylation (**Table I**)  Congenital disorders of glycosylation (CDGs)PMM2MPIALG6ALG3DPM1MPDU1ALG12ALG8ALG2DPAGT1MGAT2GCS1FUCT1B4GALT1
Genes (14): ALG2, B4GALT1, ALG12, MOGS, ALG3, MPDU1, ALG6, MGAT2, SLC35C1, ALG8, MPI, PMM2, DPAGT1, DPM1
